Paper: PMC7503830
Gene lists read by software from the paper's tables and supplementary files (Rummagene). Names were converted to human gene symbols, whatever the organism studied; row order is not kept.

Column: ijms-21-06371.nxml--Gene_Name
Caption: from DLB subjects compared to neurological intact controls (16 up-regulated and 83 downregulated proteins) (**Table 1**)  Significantly deregulated proteins in DLB OB specimensRPL34RPL37PRUNE2RPL22RAB3BRPL36ATP6V0D1HNRNPUPRKDCSUPT16HSYNGR3PPFIA4RPL10RPL23ARPS11HMGN3ATP1A3LY6HRPS25NEFLRPS3ASLC32A1SLC17A7ATP2B3MYCBP2STX1ASTXBP1NEFMSCAMP5CAMK2ANRXN1PSD3GABRB2PENKSYPRPS27STX1BDNAJC5CAMK2BSLC25A22ATP1B1GRIA2TUBB2APSIP1RPL38CLTCRAB3ACD47GRM1REEP5LARS2NCEH1RPS2PGM2L1RPL15TMEM35ARPL23ADAM22RPL31PRPF8ATP6V0A1ACTR3BDHX9PRKAR1BSYNGAP1SCD5EEF1A2SV2AROGDIXRCC6DEKNSFCOX7A2LRAB33BKLHL22DNM1GPR158PARP1SYNPRNAPBATP6V1ACNTNAP2ATPIF1GSTT1PGAM2CSRP1PTERPRDX6PBLDBBOX1HSPB6GMPRPIRS100A4ALDH1B1QPRTMT1ECOL6A3PI16
Genes (99): SLC17A7, PGM2L1, RPL15, STX1B, RAB3A, XRCC6, SYP, REEP5, CLTC, SLC25A22, ACTR3B, STX1A, GABRB2, SLC32A1, CSRP1, SUPT16H, CNTNAP2, S100A4, BBOX1, DEK, MYCBP2, PBLD, GRIA2, RPL10, SCD5, PRKDC, ATP2B3, RPS3A, RPL23A, ATP1A3, ALDH1B1, PRDX6, PRKAR1B, CAMK2B, CD47, RPL31, EEF1A2, KLHL22, RPL22, ATP6V1A, PENK, SV2A, PRPF8, HMGN3, HNRNPU, RAB3B, DNM1, HSPB6, RPL37, NRXN1, PRUNE2, SYNPR, SYNGR3, STXBP1, PI16, DNAJC5, TMEM35A, PPFIA4, NSF, MT1E, PSD3, RPL36, ATP6V0A1, RAB33B, NEFL, ATP6V0D1, GRM1, RPL23, GSTT1, PARP1, COL6A3, DHX9, ATP5IF1, PSIP1, NCEH1, ROGDI, ATP1B1, RPL34, GPR158, GMPR, QPRT, NAPB, RPL38, CAMK2A, PTER, PIR, RPS25, LARS2, LY6H, RPS11, NEFM, RPS2, RPS27, ADAM22, SYNGAP1, COX7A2L, TUBB2A, SCAMP5, PGAM2
